Paper: PMC10233512
Gene lists read by software from the paper's tables and supplementary files (Rummagene). Names were converted to human gene symbols, whatever the organism studied; row order is not kept.

Column: v1.xml-Table_1-Receptor_family
Genes (12): P2RX2, P2RX3, P2RX4, P2RX5, P2RX6, P2RX7, P2RY11, P2RY13, P2RY14, P2RY2, P2RY4, P2RY6

Column: v1.xml-Table_2-Subtype
Genes (13): P2RX1, P2RX4, P2RX5, P2RX6, P2RX7, P2RY1, P2RY11, P2RY12, P2RY13, P2RY14, P2RY2, P2RY4, P2RY6
